Gene lists read by software from the paper's tables and supplementary files (Rummagene). Names were converted to human gene symbols, whatever the organism studied; row order is not kept.

Genes (15): CCND1, EGFR, ERBB2, FGF1, FGF2, GRB2, HPGDS, KDR, LYN, MET, PDGFRA, PPARG, PTPRC, STAT1, SYK
Column: Table3.docx-0-Gene
Caption: Click here for additional data file

Genes (13): EGFR, ERBB2, FGF1, FGF2, GRB2, HPGDS, KDR, LYN, MET, PDGFRA, PTPRC, STAT1, SYK
Column: Table3.docx-0-Protein
Caption: Click here for additional data file

Genes (922): ABAT, ABCB1, ABCC1, ABCC9, ABCG2, ABL1, ABL2, ACACB, ACE, ACHE, ACKR3, ACLY, ADA, ADAM17, ADAMTS4, ADAMTS5, ADH1A, ADH1C, ADK, ADORA1, ADORA2A, ADORA2B, ADORA3, ADRA1A, ADRA1B, ADRA1D, ADRA2A, ADRA2B, ADRA2C, ADRB1, ADRB2, ADRB3, AGPAT2, AGTR1, AHCY, AHR, AKR1A1, AKR1B1, AKR1B10, AKR1C1, AKR1C2, AKR1C3, AKR1C4, AKT1, ALB, ALDH2, ALDH3A1, ALDH5A1, ALK, ALOX12, ALOX15, ALOX5, ALOX5AP, ALPG, ALPL, AMD1, AMPD2, AMPD3, AMY1A, ANPEP, AOC3, APEX1, APH1A, APH1B, APP, AR, ARG1, ASAH1, ASF1A, ATAD2, ATM, ATP12A, ATP2A1, ATP4A, ATP4B, ATR, AURKA, AURKB, AVPR1A, AVPR2, AXL, BACE1, BACE2, BAD, BAZ2A, BAZ2B, BBOX1, BCAT2, BCHE, BCL2A1, BCL2L1, BDKRB1, BDKRB2, BIRC2, BIRC3, BMP1, BRAF, BRD2, BRD3, BRD4, BRD9, BRPF1, BTK, C5AR1, CA1, CA12, CA13, CA14, CA2, CA3, CA4, CA5A, CA5B, CA6, CA7, CA9, CACNA1B, CACNA1G, CACNA1H, CACNA2D1, CALM1, CAMK2B, CAMK2D, CAMKK2, CAPN1, CAPN2, CAPNS1, CARM1, CASP1, CASP2, CASP3, CASP6, CASP7, CASP8, CBFB, CBR1, CCKBR, CCNA1, CCNA2, CCNB1, CCNB2, CCNB3, CCNC, CCND1, CCNE1, CCNE2, CCNT1, CCR1, CCR2, CCR5, CCR8, CD38, CDA, CDC25A, CDC25B, CDC25C, CDC42, CDC45, CDC7, CDK1, CDK2, CDK3, CDK4, CDK5, CDK5R1, CDK6, CDK8, CDK9, CELA1, CES1, CES2, CFD, CFTR, CHEK1, CHEK2, CHRM1, CHRM2, CHRM3, CHRM4, CHRM5, CHRNA2, CHRNA3, CHRNA4, CHRNA7, CHRNB2, CHRNB4, CISD1, CLK1, CLK2, CLK3, CLK4, CMA1, CNR1, CNR2, COMT, CPA1, CPA3, CPB1, CPB2, CPT1A, CPT1B, CPT2, CREBBP, CRHR1, CSF1R, CSNK1D, CSNK2A1, CSNK2A2, CTBP2, CTNNB1, CTSB, CTSC, CTSF, CTSK, CTSL, CTSS, CTSV, CXCL8, CXCR1, CXCR2, CXCR4, CYP11B1, CYP11B2, CYP17A1, CYP19A1, CYP1A1, CYP1A2, CYP1B1, CYP24A1, CYP26A1, CYP27B1, CYP2C19, CYP2C9, CYP2D6, CYP3A4, CYP51A1, DAO, DAPK1, DBF4, DCK, DCTPP1, DDO, DDR2, DGAT1, DHCR7, DHFR, DHODH, DNM1, DNMT1, DNMT3B, DOT1L, DPP4, DPP7, DPP8, DPP9, DRD1, DRD2, DRD3, DRD4, DRD5, DTYMK, DUT, DYRK1A, DYRK1B, DYRK2, ECE1, EDNRA, EDNRB, EGFR, EGLN1, EGLN3, EHMT1, EHMT2, EIF2AK1, EIF2AK2, EIF2AK3, EIF4A1, EIF4E, ELANE, ELOVL6, ENGASE, ENPEP, EP300, EPHB4, EPHX1, EPHX2, ERAP2, ERBB2, ERG, ERN1, ESR1, ESR2, ESRRA, ESRRB, EZH1, EZH2, F10, F2, F2R, F2RL3, F3, FAAH, FABP2, FABP3, FABP4, FABP5, FADS1, FAP, FASN, FBP1, FDFT1, FDPS, FFAR1, FGF1, FGF2, FGFR1, FGFR3, FGR, FHIT, FKBP1A, FLT1, FLT3, FLT4, FNTA, FNTB, FOLH1, FPR2, FTO, FUCA1, FUT4, FUT7, FYN, G6PD, GAA, GABBR1, GABBR2, GABRA1, GABRA2, GABRA3, GABRA5, GABRA6, GABRB2, GABRB3, GABRG2, GABRR1, GAK, GAPDH, GBA1, GBA2, GCGR, GCK, GGH, GLI1, GLO1, GPBAR1, GPR119, GPR139, GPR142, GPR35, GPR39, GPR55, GPR84, GRB2, GRIA1, GRIA2, GRIA4, GRIK1, GRIK2, GRIK3, GRIK5, GRK1, GRK2, GRK3, GRK5, GRK6, GRM1, GRM2, GRM3, GRM4, GRM5, GRM6, GRM7, GRM8, GSAP, GSK3A, GSK3B, GSR, GSTK1, GSTM2, GSTP1, HAO1, HCAR2, HCK, HCN1, HCN4, HCRTR1, HCRTR2, HDAC1, HDAC10, HDAC2, HDAC3, HDAC4, HDAC5, HDAC6, HDAC7, HDAC8, HDAC9, HEXA, HEXB, HIF1A, HK1, HK2, HMGCR, HMOX1, HPGD, HPGDS, HPRT1, HPSE, HRAS, HRH1, HRH2, HRH3, HRH4, HSD11B1, HSD11B2, HSD17B1, HSD17B2, HSD17B3, HSD17B7, HSP90AA1, HSP90AB1, HSPA1A, HSPA5, HSPA8, HTR1A, HTR1B, HTR1D, HTR1E, HTR1F, HTR2A, HTR2B, HTR2C, HTR3A, HTR3B, HTR4, HTR5A, HTR6, HTR7, IARS1, ICAM1, ICMT, IDH1, IDO1, IGF1R, IGFBP1, IGFBP2, IGFBP3, IGFBP4, IGFBP5, IGFBP6, IKBKB, IL2, IL6ST, ILK, IMPDH1, IMPDH2, INMT, INSR, IRAK4, ITGA4, ITGA5, ITGAL, ITGB1, ITGB2, ITK, JAK1, JAK2, JAK3, JUN, KCNA3, KCNA5, KCNE1, KCNH2, KCNJ1, KCNJ11, KCNJ3, KCNJ5, KCNJ6, KCNK2, KCNK3, KCNK9, KCNMA1, KCNN1, KCNN2, KCNN3, KCNQ1, KDM1A, KDM2A, KDM3A, KDM4A, KDM4C, KDM4D, KDM4E, KDM5B, KDM5C, KDM6B, KDR, KIF11, KIT, KLK1, KLK2, KMO, KMT2A, KYNU, LAP3, LCK, LDHA, LDHB, LGALS3, LGALS4, LGALS8, LGALS9, LIMK1, LIMK2, LIPA, LIPE, LIPG, LRRK2, LTA4H, LYN, MALT1, MANBA, MAOA, MAOB, MAP2K1, MAP3K14, MAP3K5, MAP3K8, MAP4K4, MAPK1, MAPK10, MAPK11, MAPK14, MAPK3, MAPK8, MAPK9, MAPKAPK2, MAPT, MARK1, MB, MC4R, MCHR1, MCL1, MDM2, MDM4, MELK, MEN1, MET, METAP2, MGAM, MGAT2, MGLL, MIF, MKNK1, MKNK2, MME, MMP1, MMP12, MMP13, MMP14, MMP2, MMP3, MMP7, MMP8, MMP9, MPEG1, MPG, MPI, MPO, MST1R, MTAP, MTNR1A, MTNR1B, MTOR, MYLK, NAAA, NAALAD2, NAE1, NAMPT, NCSTN, NEK2, NEK6, NEU2, NEU3, NEU4, NFE2L2, NFKB1, NGFR, NISCH, NLRP3, NMT1, NMUR2, NOS1, NOS2, NOS3, NOX1, NOX4, NPBWR1, NPC1L1, NPY1R, NPY5R, NQO1, NQO2, NR1H2, NR1H3, NR1H4, NR1I3, NR3C1, NR3C2, NTRK1, NTRK2, NUAK1, ODC1, OGA, OPRD1, OPRK1, OPRL1, OPRM1, OXTR, P2RX3, P2RX7, P2RY1, P2RY11, PAK4, PARG, PARP1, PARP10, PARP2, PARP3, PBK, PCSK7, PDCD4, PDE10A, PDE1A, PDE1B, PDE1C, PDE2A, PDE3A, PDE3B, PDE4A, PDE4B, PDE4D, PDE5A, PDE7A, PDE8B, PDE9A, PDGFRA, PDGFRB, PDPK1, PEPD, PER2, PFKFB3, PGD, PGGT1B, PGK1, PGR, PHF8, PHKG2, PHLPP2, PI4KA, PI4KB, PIK3CA, PIK3CB, PIK3CD, PIK3CG, PIK3R1, PIM1, PIM2, PIM3, PIN1, PKM, PKN1, PKN2, PLA2G1B, PLA2G2A, PLA2G2C, PLA2G4A, PLAA, PLAT, PLAU, PLD1, PLD2, PLG, PLK1, PLK2, PLK3, PNMT, PNP, POLA1, POLB, POLR1A, PON1, PPARA, PPARD, PPARG, PPIA, PPM1B, PPOX, PPP1CA, PPP1CC, PPP5C, PRCP, PREP, PRF1, PRKACA, PRKCA, PRKCB, PRKCD, PRKCE, PRKCG, PRKCH, PRKCQ, PRKCZ, PRKDC, PRMT1, PRMT6, PRMT7, PRMT8, PRSS1, PSEN1, PSEN2, PSENEN, PSMB1, PSMB2, PSMB5, PSMB8, PTAFR, PTGDR2, PTGER1, PTGER2, PTGES, PTGFR, PTGS1, PTGS2, PTK2, PTK2B, PTP4A3, PTPN1, PTPN11, PTPN13, PTPN2, PTPN22, PTPN6, PTPRA, PTPRC, PTPRCAP, PTPRS, PYGL, PYGM, QDPR, QPCT, QRFPR, RAC1, RAF1, RARA, RARB, RARG, RARS1, RASGRP3, RBBP9, RBP4, RELA, REN, RET, RNASEH1, ROCK1, ROCK2, RORC, RPS27, RPS6KA2, RPS6KA3, RPS6KA5, RPS6KB1, RXRA, RXRG, S1PR1, SAE1, SCD, SCN5A, SCN9A, SELE, SELL, SELP, SERPINA6, SERPINE1, SETD2, SETD7, SETDB1, SF3B3, SHBG, SI, SIGMAR1, SIRT2, SIRT3, SLC10A2, SLC13A5, SLC15A1, SLC16A1, SLC18A2, SLC1A1, SLC1A2, SLC1A3, SLC22A12, SLC22A2, SLC22A6, SLC27A1, SLC28A2, SLC28A3, SLC29A1, SLC2A1, SLC37A4, SLC47A1, SLC5A1, SLC5A11, SLC5A2, SLC5A4, SLC5A7, SLC6A1, SLC6A2, SLC6A3, SLC6A4, SLC6A5, SLC6A9, SLC7A5, SLC9A1, SMO, SMS, SMYD2, SNCA, SOAT1, SOAT2, SQLE, SRC, SRD5A1, SRD5A2, SRM, SSTR1, SSTR4, SSTR5, ST3GAL3, ST6GAL1, STAT1, STAT3, STS, SUV39H1, SYK, TAAR1, TACR1, TACR2, TACR3, TAS2R31, TBK1, TBXA2R, TBXAS1, TDO2, TDP1, TEK, TERT, TGFBR1, TGM2, TH, THRA, THRB, TK1, TLR4, TLR7, TLR8, TLR9, TNF, TNKS, TNKS2, TOP1, TOP2A, TP53, TPMT, TREH, TRHR, TRPA1, TRPC3, TRPC6, TRPM8, TRPV1, TRPV3, TRPV4, TSPO, TTK, TTL, TTR, TUBB1, TUBB3, TYK2, TYMP, TYMS, TYR, TYRO3, UBA2, UGCG, UGT2B7, UPP1, UTS2R, VAV1, VCP, VDR, VEGFA, VHL, WDR5, WEE1, WNT3A, XBP1, XDH, XIAP, YARS1
Column: Table2.xlsx-Sheet1-Unnamed_1
Caption: Click here for additional data file

Paper: PMC9437245
